Source: Rummagene, which extracts columns of genes from supplementary tables. Genes are given as human symbols even where the study used another organism, and not in the table's order.

Genes (266): ADAP1, TMEM205, NDUFA2, TRAPPC1, PPP4C, ALDOA, SCAND1, CTSD, JOSD2, COX6B1, CERS5, BAD, UBL7, MRPL28, EIF1, TBCB, IFT20, GPX1, TSPO, TADA3, ARPC4, NRM, PRDX5, OAZ1, OSGIN1, NFKBIB, SAT2, MSRA, BRMS1, TOR2A, OTUB1, S1PR4, INAFM1, CSTB, PSMB10, ZMAT5, PSMD13, C6orf47, IER5L, NFKBIL1, NUCB1, DHRS7B, PKM, IL2RG, CSNK2B, MAD2L2, HDGF, STK16, UBE2M, DUSP23, UBALD2, ACOT8, SERTAD1, FKBPL, GET3, DTNBP1, RRAGA, RHBDD2, LAMTOR1, PGAM1, LAMTOR2, PSENEN, ATP5F1E, RAB4B, TUBA4A, NT5C, ING4, UBE2J2, VIM, CPNE2, LAMTOR4, GSTK1, SSU72, KCNQ1, TIMM17B, STX5, PCBP2, METRNL, TPRG1L, VPS28, PSMB3, BUD31, ZDHHC12, ZNHIT1, EVA1B, ROGDI, ELOF1, PEF1, PDCD6, WDR83OS, OST4, AURKAIP1, NDUFA1, TMEM219, PRELID1, PAF1, TMED1, CCND3, NANS, CD2BP2, TST, UQCR11, TMEM11, TPI1, MPST, TNFSF12, DEF6, NR1H2, TUBB4B, SMIM29, SYNGR2, COPE, BBC3, RNF167, SLC25A11, TIPE2, ATOX1, DCTN2, CYB5R3, PGLS, CFL1, GEMIN7, PRAF2, RFXANK, BATF, VRK3, B3GALT4, PMF1, LSM10, ORAI3, MED11, CNPY3, GALK1, RPS6KB2, COMMD5, SLC66A2, UBL5, NAA60, NEDD8, TMEM179B, POLR2C, MGAT1, TWF2, PRSS36, AGPAT2, TMEM216, DENND6B, NICOL1, COPS7A, FAM32A, JTB, GUSB, MIEN1, EIF4EBP1, PSMB4, SRSF9, COX8A, MYL6, HOMER3, RNF181, ILK, TCTA, CORO1B, SVBP, SMUG1, EXOSC4, SLC66A1, UBC, DAGLB, CLTB, TIMP1, SLC68A1, ZNF787, CYBA, SNRNP35, ORMDL2, ISY1, CHMP4B, TNIP2, INPP5K, DNAJC4, FAM89B, POLR2J, HLA-A, TAPBPL, ZNF524, AP2S1, BAX, PHF23, ATF4, COX5B, PET100, RPN1, EFNA4, TINF2, PLEKHO1, MANBAL, PPP1R35, SNAI3, GPANK1, PPP1CA, BAK1, PSME1, C11orf68, SURF1, CYB561D2, COX7A2, ADPRS, ARHGDIB, NRBP1, LYPLA2, PSMD4, DCTN3, COX7B, SH3BGRL3, PFDN5, BLOC1S3, ZFAND2B, MPDU1, MMP24OS, CTDNEP1, BIN3, BCAP31, CMTM3, CNPPD1, VPS18, NUDT22, RNH1, NDUFS2, TUSC2, HYAL2, GNPTG, RALY, KXD1, LMAN2, S100A4, ARPC1B, UBAC1, SLC75A1, CYB5R1, ARF5, SRA1, NAA38, PSMD9, PLEKHJ1, TAF10, SERF2, H2AJ, ELOB, C19orf25, CORO1A, CCM2, TMEM115, CAPNS1, GSTO1, LIMD2, BLOC1S1, CAPZB, SART1, RAC2, RABAC1, RTL8C, TRAPPC3, IK, DRAP1, VPS25
Column: 41590_2019_347_MOESM3_ESM.xlsx-ENSG_IDs-m5_b

Genes (262): TMA7, ASCC1, AK6, ACAT1, SET, GAR1, PPIL1, NAA20, RPA3, PSMA3, ACAT2, NME7, RAB9A, HYLS1, RWDD2B, CCDC59, ZNF57, MRPL1, SPCS1, LYAR, PCCA, PSMA1, CRLS1, NOL10, TRIAP1, NUP37, CCT5, KLRB1, TCEAL8, IMMP1L, BCCIP, ZNF766, GTF2H5, COPS4, CWC27, EXOSC3, ABRACL, AIMP1, TMEM254, TMEM248, ALG5, HNRNPD, CISD1, PSMC2, PSMG1, HPF1, MRPS35, POC5, SNX12, NDUFAF4, PSMD1, SS18L2, SERP1, SSB, SNRPB2, KDELR2, ATP5PB, SUGT1, GTF2F2, MRPL39, HSPE1, STRAP, UTP18, HSP90AA1, PIGBOS1, RAB4A, RARS1, MDH1, DCUN1D5, ATP5MK, SCCPDH, HDAC8, RNASEH2B, UAP1, GLRX3, CSTF3, DUSP12, MAIP1, LIPT1, CETN3, DNAJC15, RSL24D1, METTL18, PCNA, MPLKIP, MFF, ALG8, TMEM126A, PLGRKT, MRPS31, TIMM9, EIF5B, COX7A2L, RIDA, LRR1, COA6, CSTF1, TARS1, RTN4IP1, ETFA, ATPAF1, NDUFC2, TATDN1, MAGOHB, RMND1, MICOS10, CCT8, CHRAC1, UPF3B, PSMD14, CBX1, GNPAT, HAUS1, SUMO3, GLT8D1, RALA, SUB1, CPSF3, PFDN4, HMGN3, DNTTIP2, LSM3, PPA1, LTV1, GON7, PET117, AAGAB, SLC25A33, MTCH2, TMEM242, APOO, OSTC, MTRES1, TMEM14B, GEMIN2, PRPF4, ANAPC10, VPS45, CACYBP, PDHB, GTF2A2, BTG3, DPY30, GLRX2, KGD4, SNRPD1, MRPL13, SNAPC5, GNL2, UQCRC2, TAF9, STEEP1, CAMLG, ESD, PYURF, ADPRM, MCUB, NDUFA12, MRPS16, ERH, MRPS22, VDAC2, NIFK, LPXN, BCDIN3D, HSPA8, FUNDC1, GRPEL1, TMEM230, ZCRB1, TMCO1, CNOT10, TIMM17A, UBE2D2, MRPS28, EIF3M, UBE2N, H2AZ2, INTS12, SMIM30, DDX1, NUDCD2, MRPL30, MKKS, UTP3, TMEM69, PMPCB, HIBCH, XPA, NDUFB5, TM2D2, METTL5, HACL1, BFAR, RBIS, BPNT1, PNO1, FH, TIMM21, SPMIP4, MESD, MED6, MRPS10, MRPL18, FDX1, CHCHD4, PIGP, VDAC1, CCT6A, SUMO2, DSTN, MNAT1, RAN, NDUFS4, STARD7, CALM1, SNRPE, ALKBH1, C12orf75, IAH1, SPCS2, GTPBP4, PPA2, EIF2A, SRD5A3, PSMG2, FKBP3, INTS10, GGCT, SKP1, SEC61G, RPP30, RPF1, UTP11, PEX7, LDAF1, FXR1, COPS8, CYB5B, CLNS1A, PHYH, COX16, COMMD6, ALG14, NSMCE2, RWDD1, SSBP1, NSA2, OLA1, GGPS1, TMEM9B, POLR2K, ATP5F1C, TXNDC15, RPF2, CENPH, IFT25, TSPAN31, ATP6V1H, CACNA2D3, TXNL1, LSM5
Column: 41590_2019_347_MOESM3_ESM.xlsx-ENSG_IDs-m6_b

Genes (262): BCAP29, PPP1CC, LLPH, ARL4A, KYAT3, GHITM, OCIAD1, RWDD4, UBE2E1, DPM1, BTF3L4, PSMD6, STRN, ZBED8L, GIMAP4, TRMT10C, SDHD, GLUD1, PAIP2, MORF4L1, PDCD4, VPS26A, ARF4, NSL1, SRP54, SPOP, ATPSCKMT, DYNLT3, CMPK1, ELMOD2, NFYB, TRA2B, TBL1XR1, ETF1, RBM27, ETFRF1, GPBP1, SNX14, ATP6AP2, SMAP1, TMEM70, CLN5, RAB28, PNRC2, COMMD10, PITPNB, TMEM126B, TPMT, RARS2, PPP2CB, SLC66A3, ZCCHC10, MAPK1IP1L, GIMAP2, RANBP6, REEP5, TSNAX, LARP7, CGRRF1, BBS12, PCMT1, YWHAB, C1D, DERA, LYPLAL1, DTWD1, CMC1, BET1, NUDT4, HNRNPA2B1, AKAP7, WDR41, PEX2, MPHOSPH6, HDHD2, HIGD1A, TPD52, CALM2, C5orf15, DUSP11, UGP2, RABGEF1, PSMD12, VBP1, RFK, DERL1, DRAM2, METTL25, TMEM87A, GSKIP, EMC2, MPC1, OTULINL, PTP4A2, MOB4, CRIPT, FNTA, ASNSD1, ARL6IP1, SSR3, XRCC5, VTA1, PPP1R2, PSMD10, ACTR6, CDV3, SSR1, SAR1A, PGRMC2, NETO2, ATG5, EEF1E1, ARL8B, ORC4, SRP9, CIAO2A, ISCA1, LOC102724200, EIF3J, SMARCE1, SAR1B, UBE2G1, CCDC90B, MTFR1, CEPT1, HNRNPA1, MED7, ECHDC1, BMI1, SRSF3, SMU1, INSIG2, ATL3, GLMN, MICU2, CYCS, C11orf58, CNIH1, MED4, SKA2, TCEA1, FRA10AC1, MORF4L2, ZUP1, UBXN8, BORCS7, SLC39A9, AP1S2, UNC50, FAM204A, KBTBD3, NSF, EED, PPP1CB, VTI1B, MAPRE1, SPTSSA, TRIM13, VMA21, SGK3, PTGES3, HMGB1, CDC37L1, CMAS, SREK1IP1, MZT1, ANAPC13, TBPL1, HAT1, RMDN1, ZNF277, TXNDC9, RTCA, SMIM8, CEBPZOS, UBE2V2, PSMC6, RBM7, TSN, UBE2K, NDUFA5, RNF139, TIPRL, COX15, MMGT1, INIP, SELENOF, BCAS2, ARL6IP5, COPS2, PLPBP, PPP2CA, SMNDC1, YIPF5, CENPQ, DNAJB9, LUC7L2, PCGF6, ARLN, CCDC112, TGDS, ATG4C, IFT88, HNRNPA3, SRP19, CBX3, EID1, SMIM14, PPP6C, TMED2, GIN1, NIPA2, AP3S1, PTPN2, TMT1A, SYPL1, CASP3, ARF6, RAB11A, IER3IP1, BLOC1S2, YWHAZ, HCCS, EIF1AX, ALG6, SNRNP27, SCFD1, SNX2, GPN3, SEC62, NIPSNAP3A, DLD, MAT2B, CCNI, ITGB3BP, BCAT1, TPRKB, AGA, SCOC, FBXO8, EIF4E, CNOT8, DCTN6, COMMD8, CCNC, TMEM41B, GDI2, TIGAR, MSMO1, PDCD10, LIPA, SHLD3, PSMA2, DENR, HPRT1, FBXO45, ACTR10, STK17A, MOSPD1, TAF13, SPCS3, RRAGC
Column: 41590_2019_347_MOESM3_ESM.xlsx-ENSG_IDs-m7_b

Genes (207): NEK8, STK11, ANKRD24, AK1, FBXL6, FAAP100, KLC4, PPOX, FAM117A, PIDD1, FRS3, AKT2, IRF3, RFNG, FADS3, U2AF1L4, P3H1, POLM, ARFGAP1, LTK, LMNTD2, EML3, CCS, ABCB8, INTS11, MXD4, SLC39A13, AP4B1, CC2D1B, ATAD3B, NTN5, ABHD17A, SCX, SLC16A11, PGP, MROH1, FCSK, PHF1, LIN7B, AMDHD2, CIRBP, APBA3, SLC5A2, RASSF7, TELO2, DXO, ATXN7L2, DGKZ, KMT5C, UBALD1, SRRT, CPSF1, RECQL5, ACAD9, ENDOV, NAT9, UNK, DMPK, XRCC3, E4F1, SCRN2, LSS, PPIL2, FKRP, DPH7, INF2, CHTF18, CENPT, SH3GLB2, TNFRSF4, TSLIG3C, CAPS, TFR2, TRMT2A, PTOV1, ABCD4, TBC1D17, RAD9A, TAS1R3, REPIN1, FBRSL1, NECAB3, PANK4, SYTL1, AMN, ATP2A3, CAPN15, ZNF707, APOBEC3D, ARRDC2, MFSD12, FAM3A, C6orf136, SPPL2B, CDK5RAP1, SPG7, CABIN1, ENTPD6, PPP2R2D, AIFM2, SCARF2, PICK1, NPDC1, ABHD11, PPP1R13L, D2HGDH, EXD3, ZNF133, TBC1D10A, SGSM3, FCHO1, TMPRSS13, CCDC157, WDR62, STX1A, MAP3K10, TRPT1, PGPEP1, FASTK, PHF19, SMPD2, IDUA, MIGA2, FNDC11, STK25, PPARD, C1orf159, PNPLA7, CEP131, TUBG2, DDX56, TBC1D10C, MAP4K2, USP21, MED22, ASB6, KAT2A, GLI4, DENND1C, ZSCAN18, TJAP1, CPAMD8, GGA1, ANAPC2, RASSF1, ADAMTS13, PPP1R16A, SREBF1, AP2A2, CRELD1, PKN3, CLCN2, PPP1R37, NPRL2, PPP6R2, PCSK4, PDZD4, MGAT4B, DUSP28, LPCAT4, CDH24, TONSL, ZNF346, RASGRP2, EML2, ARVCF, ADCK5, ISYNA1, CRIP3, ZFYVE19, PCED1A, CCDC78, RECQL4, DAZAP1, ZCWPW1, CDK9, DDB2, KRT72, ACSF3, ACAP3, CXXC1, ASPSCR1, CDK10, ZDHHC8, DGKQ, PRR22, DMAP1, CBX7, TRAIP, TBCD, BCS1L, CAPN10, DECR2, PMPCA, TRMT1, TP53I13, SLC5A6, TRMU, TBC1D25, CEP89, PRKRIP1, IFT122, KRTCAP3, SNAPC4, MOGS, ZNF580, SYMPK
Column: 41590_2019_347_MOESM3_ESM.xlsx-ENSG_IDs-m8_b; 41590_2019_347_MOESM3_ESM.xlsx-Gene_symbols-m8_b

Genes (198): U2AF2, NACC1, MID1IP1, KCTD5, REXO1, RIN1, CORO7, TOLLIP, CARD9, ENKD1, STARD10, FERMT3, NLRX1, SH3BP1, OGFR, RAB11B, ABCD1, ARAF, SIPA1, WDR1, CCDC97, CIDEB, CCDC9, TRAF7, ARHGAP1, PIAS4, HS6ST1, CTDP1, RNPEP, EPN1, RAB40C, LEMD2, SUGP1, COASY, MAP1S, SLC38A10, RELA, KCTD2, CTIF, HPCAL1, WDR13, TRIM26, ACTB, FZR1, HK1, TRABD, SIRT2, AKT1S1, MED16, CSK, CASP9, FXR2, DOK1, LIMK1, SASH3, DAPK3, SIRT6, ZBTB17, AP2M1, AGPAT1, RIN3, PNPLA2, FAH, USF2, NAIF1, PLEKHM2, TFIP11, AP3D1, CC2D1A, SCYL1, GSK3A, MLF2, MYO1G, EPOR, BSG, ELOVL1, ADAM15, DNAJB12, AIFM3, MAPKAPK2, ADD1, MAP2K2, KCTD11, ANXA11, ACTR1A, KCNH3, CD37, NCLN, TBC1D10B, CTDSP1, MTMR14, SLC27A3, AXIN1, KATNB1, MAP3K6, ARMC7, KAT8, SDF4, KIAA0930, ARHGAP45, HDAC5, MAP7D1, TNFRSF8, ATG9A, RENBP, CNN2, SAFB, FBXL19, BANP, VPS26B, BRAT1, KMT5A, TUBGCP2, EHD1, MTHFSD, ATG4D, BAP1, PCIF1, PTPN18, SLC35A2, CAPN1, ZNF341, RETREG2, PIGQ, GPAT4, RNF122, PNPLA6, SLC25A22, COPG1, CSNK1G2, ITPKC, GMEB2, VPS37B, TMEM222, SH3TC1, CHMP1A, TRIM11, COQ8B, ASL, ZC3H3, REEP4, CTNS, TCF25, RIC8A, SPATA2L, CLPTM1, SCAF1, SLC4A2, DPF2, RBM10, GRK6, MARK4, SCAMP4, GGT1, CDIPT, RELB, PDXK, PLOD1, TEX261, FHL3, E2F4, TRIOBP, SF3B4, ALG12, SQSTM1, KLF16, WIPI2, BCKDK, MYPOP, AFMID, GPR137, PI4KB, PIGS, TGFB1, POLDIP3, DAP, SH3GL1, RNF40, STX4, NCKAP5L, SLC38A7, KIAA2013, TSC22D4, ATP6AP1, MIIP, INSL3, NAPRT, YKT6, RAB1B, ATG13, MVB12A, TPST2, SPATA2, DTX2, TICAM1, DYRK1B, COTL1, MRTFA
Column: 41590_2019_347_MOESM3_ESM.xlsx-ENSG_IDs-m9_b; 41590_2019_347_MOESM3_ESM.xlsx-Gene_symbols-m9_b

Genes (169): GFUS, TSPAN7, PIP5KL1, PIM1, TBC1D22B, MCOLN1, NINJ2, STRADB, TMCC2, PPP2R5B, THEM5, TAL1, FAXDC2, UBA52, RILP, TUBB2A, GYPC, MBNL3, SPTA1, HBB, CA1, CTSE, PTPRF, HBM, LRRC75A, BCAM, YBX3, MXI1, SPTB, BAG1, HMBS, ADIPOR1, CNIH3, HEMGN, ITLN1, KLHDC8A, PI3, TSPAN5, TMPRSS9, PBX1, LTBP2, SLC4A1, PRDX6, HAGH, TMEM158, TPGS2, SLC14A1, RHCE, C9orf78, CRAT, BBOF1, DCAF12, EPB42, RUNDC3A, VWCE, HBD, VCF1, PIGC, FBXO7, BCL2L1, KLF1, IGF2BP2, AQP1, KANK2, YY1AP1, BPGM, TMEM63B, RAB3IL1, KRT1, SHARPIN, CDC34, MARCHF8, PCGF5, CR1L, GPR146, RIPOR3, ESPN, OR2W3, GLRX5, GMPR, GUK1, TMC5, FTL, HPS1, IFIT1B, TESC, CARM1, PCSK1N, HEPACAM2, PHOSPHO1, PSMF1, SIAH2, HBA1, FECH, PAGE2B, SLC6A9, CAPN12, SLC6A8, RBM38, HBQ1, MIMS2, ANK1, TRIM10, FKBP1B, SMIM24, EIF2AK1, SLC38A5, ANKRD9, SLC25A39, RHAG, ODAD4, EMC3, AHSP, DCAF6, SELENBP1, PF4V1, NPRL3, GATA1, YPEL4, NFIX, ASCC2, NEDD4L, EMID1, PTMS, PDZK1IP1, PTPRN, FRMD4A, FKBP8, SHISA4, TMOD1, LGALS3, OSBP2, KLC3, HBG2, TSPO2, ERMAP, UBB, ST6GALNAC4, OPTN, GSPT1, MFSD2B, POLL, KEL, GYPB, MYL4, TANGO2, SFRP2, SOX6, MRC2, CHPT1, DMTN, YBX1, PLEK2, GYPA, SMIM5, TRIM58, SMIM1, BLVRB, GNAS, RANBP10, RNF123, DPM2, ALAS2, SNCA, ACHE, TNS1, UBXN6, PLVAP, LYL1
Column: 41590_2019_347_MOESM3_ESM.xlsx-ENSG_IDs-m10_b

Genes (173): ORC3, UBA2, SUCLG2, ELOVL4, ZFP37, RAP1GDS1, TIGD2, METTL2B, DYM, CAMKMT, CWF19L2, SHLD2, LDAH, NAP1L5, LEPROTL1, TMEM117, EBAG9, TYW3, HSPH1, SFPQ, ATG4A, SVIP, CEBPG, TMED10, ASF1A, GGACT, PAIP1, APIP, TAF15, WDR12, UGDH, RPP14, MAD2L1, MMAA, GALK2, PRPF38A, CUL1, BORA, PSMD11, RBBP4, ZNF17, TUBD1, B4GALT4, ARL14EP, RNF115, TSPAN13, POLR2D, C9orf85, UBE2E2, METTL21A, MIOS, EID2, FCF1, KDSR, CCDC43, DHX32, PAK1IP1, NUDT15, SLC25A12, PHAX, COIL, ZFP69, POLR3B, RDH11, TCP1, USP47, IDH3A, C17orf75, SNAPC1, CCDC152, BBS9, METTL2A, SARAF, HSPA4, SEH1L, MPHOSPH10, CDIN1, SUPT16H, PRXL2C, OPN3, BTG1, GIMAP7, MIMS1, HSPD1, KHDRBS1, ZNF583, NUDT9, EIF3E, PRIM2, EIF2S1, PEX12, PDE7B, LEO1, DPH6, MAPK9, TMA16, RNF20, DCAF13, FAIM, HSPA9, BAG2, INTS13, NUFIP1, ARV1, CEBPZ, PACC1, PRKRA, GNPNAT1, DET1, FAM3C, IRF2BP2, MRPS30, MRPL35, ERLEC1, PPP1R8, TSLIG3A, SUV39H2, DBF4, TNFAIP8, TRMT5, CNOT11, LYRM2, RCAN1, LRRIQ3, DYNC2LI1, METAP2, TRMT6, NUP35, MAP7D3, SETD3, C2orf42, RIOK2, FAABTP, GLO1, CSE1L, PSAT1, NDFIP1, COA7, ARL1, DIPK1A, BLOC1S5, PLRG1, CRYZ, GRSF1, ZNF227, ZW10, TCFL5, TSLIG3B, HDAC2, RBM8A, ZNF555, MBIP, SCD, MRPL3, EXOC4, ARL2BP, KLRG1, RRP15, ALG2, PDSS2, SBDS, ELP4, SLBP, IFT74, CSNK2A1, NKAPD1, SERBP1, NIP7, YWHAQ, PRPS2, CD69, WARS2, DNAAF2
Column: 41590_2019_347_MOESM3_ESM.xlsx-ENSG_IDs-m11_b; 41590_2019_347_MOESM3_ESM.xlsx-Gene_symbols-m11_b

Genes (154): SDHA, ZNF668, XAB2, IRAK1, MICALL1, TERF2, TAF6, SMARCA4, CLUH, ZBTB45, SLC38A12, POLG, PKN1, INTS15, C19orf47, RANGAP1, WDR5, PEX10, ACTG1, SELENON, NCOA5, SF3B2, PRKCSH, ECSIT, SNX17, TBL3, ZNF598, LRRC61, FAM78A, PPP2R5D, TMEM201, WDR24, DPP3, ZNF574, ZNF653, PRCC, ZNF747, SPSB1, ATP13A2, TRAPPC9, ARHGDIA, APEH, LONP1, SMARCAL1, RABL6, GYS1, TLNRD1, TTLL12, KCNAB2, ENG, PODXL2, NUP62, KLHL26, KLF2, ACO2, VARS1, CD99L2, TUBG1, VAC14, PRPF6, MUL1, BCR, MIER2, PPME1, PFKL, ALKBH4, MAP3K14, ABHD12, MAZ, AARS1, UNC45A, PAK4, VAV2, EVI5L, PEX5, DDX19B, GIT1, DCTN1, ZNF865, CCDC92, GTF3C1, MRPL4, POLA2, DDA1, TKFC, ZNF282, IL27RA, ARFGAP2, TESK1, TBC1D22A, ESS2, TRAF2, PSKH1, CPNE5, NOC2L, PHF13, SF3A2, LRRC47, ACOX3, WDR81, RCC2, IPO13, ZHX2, FIZ1, SUPT5H, POLD1, PLD6, CTBP1, EFTUD2, DHX37, ZNF362, PLD3, MEPCE, ENTREP3, TTC7A, SCRIB, PYGB, TIMM29, ZNF408, DDX54, TBL2, FAM53B, COG8, PLOD3, HPS6, GRK5, BTBD2, VCP, GTF2F1, AP1M1, RANBP3, ABHD8, AP1B1, FBXO46, TMEM250, PTCD1, ZBTB22, TXLNA, NELFB, HSF1, ERCC2, PSMD3, ASMTL, MCM5, POLDIP2, TP53, DAXX, TRIB3, RAD23A, PACS1, ZNF628, FOXP4, ZNF296, SLC35C1
Column: 41590_2019_347_MOESM3_ESM.xlsx-ENSG_IDs-m12_b; 41590_2019_347_MOESM3_ESM.xlsx-Gene_symbols-m12_b

Genes (138): KCTD10, PRDM4, CDYL, MIEF1, URB2, ATP9B, NGRN, MTNAP1, TBCCD1, DHX9, RIOX2, LAMC1, MYH10, ZNF649, ECD, CR2, R3HDM1, MOCS3, MGAT5, ELOA, MAP2K1, ATP10A, DAG1, PALB2, PABPC3, SIMC1, ACVR1, EXOC2, MCPH1, MYO1E, ZNF317, SNX29, TIFAB, WDR3, KLHL34, TAF3, DENND5B, ANKRD40, MSH6, PTPN9, EVC, WDR82, INTS7, CSDE1, CALU, USP27X, GRAMD2B, CKAP5, LIN52, ZSCAN25, DYNC1I2, ZNF790, NAF1, POLR1G, HNRNPU, GLG1, KLHL14, WEE1, NCAPD2, SLC24A1, CENPL, NFX1, PRMT6, PABPC1, SLC35E1, RTL6, PEX26, TTLL5, CTCF, GART, ALDH3A2, ACACA, GIMAP6, FTO, RAB29, UNC119B, ERC1, USP13, MAPRE2, UBR7, KCTD18, BAZ1B, SPN, TEX2, NDRG3, NUGGC, RCSD1, EMC1, FIP1L1, CEP128, TSPYL5, FAF2, FASTKD5, ARHGEF3, GALNT11, RASGRP3, SIN3A, OSBP, SGCB, IL12RB2, YTHDF2, TGS1, TTI1, CSTF2T, SLC35F2, HNRNPF, HNRNPR, ENOPH1, FOXRED2, SEC23B, IFT54, TTF1, POFUT1, DHX57, CYP2U1, PTPRA, POLA1, GPHN, ANKRD27, SMARCC1, WDR76, YY1, LACTB2, TOB2, KAT7, TANGO6, SNX9, GPATCH1, DBR1, NSUN2, SART3, TRIM4, TAF5L, FBXL14, WBP11, SEC31A, INO80, NAA35
Column: 41590_2019_347_MOESM3_ESM.xlsx-ENSG_IDs-m13_b; 41590_2019_347_MOESM3_ESM.xlsx-Gene_symbols-m13_b

Genes (126): ALG13, FAM111A, KHDC4, SLC15A2, NECAP1, CUBN, TRIM52, EBLN2, SYCP2, TIA1, MFSD8, NEU3, ZNF587, CCDC93, NOL4L, RBM33, GSE1, ZNF655, UVSSA, DDHD1, ZSCAN30, NKTR, HYPK, ERV3-1, CELF1, ABCA5, USP49, NDUFAF7, PRPF39, PARP15, DDX5, HNRNPH1, CAMK1D, ODF2L, TIGD7, APPL2, SS18L1, RNPC3, GSAP, BBS1, FCRL1, FYRD1, ZFC3H1, EPM2AIP1, NAPB, FBXL20, DIP2A, PTGR3, MDM4, SEC61A2, DYNC1LI2, RAD52, ZNF700, TMEM181, ZBTB37, GOLGA1, PDE8A, ARGLU1, SLC23A2, RHOBTB3, ZMAT1, PPP1R12B, TTC14, KLF8, ENTPD4, PCF11, WDR19, GK5, PRPF38B, LTB4R2, TAS2R5, ZNF841, INTS6L, TTC32, ZDHHC6, GGCX, ZNF274, ABAT, ANKRD49, COL4A3, MPHOSPH8, RBM25, FNBP4, TSC1, ZNF224, RCOR3, OGT, ZNF83, TIAL1, ZNF594, TTN, RSRC2, UBE2V1, ZDHHC23, RIMKLB, ZNF641, POLI, N4BP2L2, GATAD1, DDX17, PNISR, ZNF558, ZNF66, CREBZF, SRSF11, TCP11L2, RALGPS1, ZNF354B, EIF4A1, RSKR, RDH5, MYEF2, POGZ, RELCH, NPIPB4, DMTF1, CCDC14, LUC7L3, KNTC1, ZNF23, DDX47, TTC13, ATXN2, ITGB8, MFN1, PRKAB2
Column: 41590_2019_347_MOESM3_ESM.xlsx-ENSG_IDs-m14_b

Genes (121): HELLS, NDC80, E2F8, KIF18A, ARHGAP11A, AURKB, TIMELESS, EXO1, MCM4, CCNA2, CLSPN, CDCA8, HPDL, ORC1, BIRC5, TICRR, CDCA3, DIAPH3, NUF2, GINS4, DEPDC1B, KIF15, DSCC1, BUB1, TK1, POLQ, CDC45, FANCI, RRM2, CKAP2L, HMMR, KIFC1, E2F2, KIF4A, MKI67, CDCA2, UBE2C, CDC6, ASPM, CENPU, KNL1, KIF11, TYMS, CENPF, EZH2, SKA3, OIP5, CDC20, TRAM2, TPX2, CDCA7, NEK2, ZWINT, POLE2, PCLAF, MELK, AURKA, MCM2, PKMYT1, CCNB2, CEP55, KIF23, SHCBP1, CHEK1, BUB1B, CDK1, KPNA2, MCM10, STIL, CIT, RAD51, DLGAP5, HASPIN, SACK1D, ANLN, NUSAP1, NCAPH, ESCO2, CDT1, CHAF1B, KIF14, CD38, FOXM1, PBK, NCAPG2, MND1, CDKN3, PLK4, GINS2, GTSE1, E2F7, CDCA5, SPC25, NCAPG, TEDC2, UHRF1, RAD54L, DTL, SPAG5, CCNE2, HJURP, FAM111B, CTLA4, CENPW, ESPL1, SLCO4A1, CCNB1, CENPE, TOP2A, PRC1, ORC6, RACGAP1, CDC25A, TRIP13, KIF20A, DEPDC1, PLK1, CENPA, TROAP, KIF18B, TTK
Column: 41590_2019_347_MOESM3_ESM.xlsx-ENSG_IDs-m15_b; 41590_2019_347_MOESM3_ESM.xlsx-Gene_symbols-m15_b

Genes (96): SEC11A, EAPP, NDUFAF1, ZMAT2, PSMB1, GTF2B, ENY2, ATP6V1G1, CAPG, DHRSX, EMC7, VMA12, VAMP5, MGST2, MED30, TTC1, SNAPIN, C1orf162, NPC2, FOLR2, ELOC, LRMDA, PHF5A, GAPDH, DNASE2, MCTS1, MED8, FUCA1, CINP, TMEM60, THOC7, TSG101, COQ2, C18orf21, DNAJC1, COMMD9, RHEB, HSPA1L, LDHA, ATP6V0E1, PPCS, MFAP1, HM13, MTIF3, GLTP, SRP14, UBE2F, PRKAG1, C2orf76, LY86, TUBA1B, BRK1, RNASE6, ATP6V1E1, ATP6V1D, CRTAP, ATP5MJ, SAP30, SUCLG1, SAP18, MAD2L1BP, CWC15, CCDC28A, EIF4E2, C14orf119, SUMO1, LSM1, MRPL33, TSLIG1, MRPS18C, MYL12B, YWHAE, LTAP1, ALDH2, ARHGAP15, HNRNPC, C1QA, CATSPER1, MARCO, CD48, SYF2, SDF2, LGALS1, ASGR1, ANG, POMP, HEBP1, SNW1, WASHC3, TIMM8B, NIBAN2, YWHAH, RAB13, SF3B6, ING2, LAMTOR5
Column: 41590_2019_347_MOESM3_ESM.xlsx-ENSG_IDs-m16_b; 41590_2019_347_MOESM3_ESM.xlsx-Gene_symbols-m16_b

Genes (84): TBX21, GZMA, CCL5, BFSP1, SLC4A4, CCL4, GNLY, PODN, LGR6, CERCAM, PDGFD, ERBB2, FGFBP2, JAKMIP2, B3GAT1, KIF19, PRF1, IFNG, CLIC3, IL10RA, PRSS23, RGS9, OSBPL5, XCL2, PCDH1, FRMPD3, KIR2DL1, DLG5, TGFBR3, KLRC1, GZMB, POFUT4, VIT, SLC1A7, SH2D1B, LPCAT1, GNAL, KIR3DL1, KLRF1, S1PR5, FCRL6, NCR1, SMAD7, HOPX, ARK2C, MYO6, AJM1, C1orf21, NMUR1, AUTS2, KIR3DL2, MLC1, CD160, KIR2DL3, KLRD1, CACNA2D2, PYHIN1, ITPRIPL1, NKG7, FEZ1, JAKMIP1, PTGDR, ARHGEF28, FASLG, PPP2R2B, ELOVL6, AGAP1, BNC2, NUAK1, ENPP5, AKR1C3, SOX13, CMKLR1, SPON2, CHST2, PRR5L, ADGRG1, PDGFRB, TTC38, NCAM1, GZMH, GPR68, AKAP5, COLGALT2
Column: 41590_2019_347_MOESM3_ESM.xlsx-ENSG_IDs-m17_b; 41590_2019_347_MOESM3_ESM.xlsx-Gene_symbols-m17_b

Genes (81): SYTL4, SAMD14, MYL9, MARCHF2, CTTN, PARD3, SEPTIN5, CMTM5, MAP1A, TTC7B, CABP5, VEPH1, EGFL7, CFAP161, CLU, TMEM40, H2BC11, TPM1, RHOBTB1, FSTL1, LY6G6F, PGRMC1, HGD, PCYT1B, KIFC3, PRUNE1, NT5M, SELP, H3C10, PTGS1, C1orf116, GP6, ALOX12, MTURN, RGS6, PROSER2, STON2, PCSK6, SPARC, RUFY1, CALHM5, ABLIM3, CTDSPL, MGLL, TGFB1I1, CLEC1B, SMOX, TREML1, MPIG6B, PLXNB3, GFI1B, EHD3, GP1BA, NRGN, PF4, ACSBG1, ABCC3, F2RL3, SEC14L5, ITGB5, PROS1, GNAZ, SMIM3, RAB6B, TSPAN9, VWF, AQP10, PTCRA, SH3BGRL2, GP9, SLC24A3, GAS2L1, PPBP, ESAM, GNG11, ITGA2B, ACRBP, VIL1, JAM3, LIPH, CLDN5
Column: 41590_2019_347_MOESM3_ESM.xlsx-ENSG_IDs-m18_b

Genes (71): BRPF3, TRIO, SYNE2, HECTD4, HGSNAT, DIDO1, UBE3B, SMCR8, SYNE3, CLASP1, KANSL1, RELL1, TPR, COPA, TRAPPC10, TRIM56, MAVS, FAM120B, DCAF5, TIRAP, THRAP3, CASP2, AGO1, GTF2I, ATXN1L, ABL2, SYNE1, CRKL, ZNF618, PHF8, TRAK1, KMT2D, JARID2, CHD2, TCF20, MICAL3, PI4KA, GATAD2B, SETD2, HIPK2, TUT4, ZNF852, CTC1, EIF2S3B, ADCY7, RTF1, ATXN7L1, WDR37, SLC35E2B, NSD1, CYB5R5, SMARCC2, SPEN, ZNF8, SETD1B, CIAO1, UBE4B, C2CD3, SETD5, ZNF445, MIDEAS, MACF1, GON4L, ARID1A, FBXL18, PHF2, NCOA6, UBR4, KPNA6, B3GALNT2, FAM168A
Column: 41590_2019_347_MOESM3_ESM.xlsx-ENSG_IDs-m19_b; 41590_2019_347_MOESM3_ESM.xlsx-Gene_symbols-m19_b

Genes (63): AKNA, STRIP1, SLC12A4, MINK1, MYH9, SLX4, MEF2D, ABCC10, RAVER1, DBF4B, DGKD, ATXN2L, PROSER3, GGA3, SZT2, POLR2A, RINL, CEP164, TESMIN, KMT2B, PRRC2A, CYB561D1, SETDB1, CLCN6, KCNC3, ABCA2, CIITA, ZZEF1, SMURF1, TRIM62, MLXIP, KIF21B, MAN2B2, DIAPH1, SP2, ITGAL, CASZ1, PIEZO1, WDR55, BRD4, VPS39, PLXNA2, RNF44, RNF216, ANO8, BSDC1, SIN3B, PIP4K2C, LDB1, ACIN1, TAOK2, RAB11FIP4, ADAM19, NFRKB, MAPKBP1, VPS53, EDC4, MBD1, SRRM2, MYO18A, CIC, HIF1AN, ANKRD11
Column: 41590_2019_347_MOESM3_ESM.xlsx-ENSG_IDs-m20_b; 41590_2019_347_MOESM3_ESM.xlsx-Gene_symbols-m20_b

Genes (55): PPP6R1, ATF6B, AGAP2, INTS1, CNOT3, DHX38, TECPR1, PCNX3, PIP5K1C, ZNF213, AP2A1, PPP1R9B, NUMBL, DOT1L, SUPT6H, GATAD2A, MAP2K7, SYVN1, ATG2A, SHC1, HECTD3, LRSAM1, NPLOC4, PRICKLE3, PLEC, SEC24C, ZNF335, SF1, RFX1, MAPK7, WIZ, BAG6, MED15, XPC, FRMD8, TMEM184B, CDK11B, PTPN23, SCAP, EXOC7, PLD2, GAK, MAFK, SLC9A1, DLGAP4, STRN4, CUL7, MTG2, ZER1, RIPOR1, TMEM94, TSC2, PITPNM1, ATP13A1, SMG5
Column: 41590_2019_347_MOESM3_ESM.xlsx-ENSG_IDs-m21_b; 41590_2019_347_MOESM3_ESM.xlsx-Gene_symbols-m21_b

Genes (53): MEGF8, ABL1, AMBRA1, SREBF2, BICRA, MAP4, FBH1, MTHFR, ADCY3, ZBTB7A, OGDH, NMT1, MCM3AP, DMWD, CBX6, CHD4, KHSRP, DPP9, CLEC16A, GBF1, PHRF1, PFKP, FLNA, SF3A1, ZNF740, H6PD, HTT, CES2, EHMT1, USP40, AARS2, EIF4ENIF1, UBE2O, SBF1, EIF4G1, ATN1, TSPAN14, NCOR2, ELK1, STIM1, CHERP, ARHGEF18, SIPA1L3, PTBP1, IFNLR1, HDLBP, POLE, SUFU, LETM1, ZC3H18, PLEKHG2, LRRC8A, NFE2L1
Column: 41590_2019_347_MOESM3_ESM.xlsx-ENSG_IDs-m22_b; 41590_2019_347_MOESM3_ESM.xlsx-Gene_symbols-m22_b

Genes (53): EGF, BMP6, XK, PKHD1L1, MMD, WASF3, SLC6A4, DNM3, PRKAR2B, PEAR1, TNFSF4, CA2, ELOVL7, RAB27B, MFAP3L, PDE5A, SPX, CDC14B, ITGB3, SLFN14, TSC22D1, MMRN1, AKAP19, VCL, AVPR1A, MEIS1, BEND2, H2BC15, TRAPPC3L, MYLK, GUCY1B1, PLA2G12A, ENKUR, H2AC11, DAB2, HOMER2, GRHL1, GUCY1A1, TDRP, PDE3A, LANCL3, ARHGEF12, MYCT1, F13A1, RNF11, CXCL5, TUBB1, LTBP1, CAVIN2, ARHGAP6, SH3TC2, P2RY12, CALD1
Column: 41590_2019_347_MOESM3_ESM.xlsx-ENSG_IDs-m23_b; 41590_2019_347_MOESM3_ESM.xlsx-Gene_symbols-m23_b

Genes (51): OASL, RUBCN, PHF11, MOV10, SP140, PARP12, WARS1, IFI44, HES4, CMPK2, USP18, GBP4, CTSL, NAPA, GRIN3A, IFIT1, TENT5A, HERC6, IFI27, MT2A, HERC5, SHFL, LAMP3, CMTR1, CASP7, RAB8A, APOL4, ST3GAL5, BST2, ETV7, DHX58, OAS3, ISG15, PSME2, EPSTI1, RTP4, CALHM6, ATF3, SLC20A1, AGRN, OTOF, RSAD2, IFI35, DDX60, CCL2, CXCL10, IFI6, LGALS3BP, MX1, PARP10, IFI44L
Column: 41590_2019_347_MOESM3_ESM.xlsx-ENSG_IDs-m24_b; 41590_2019_347_MOESM3_ESM.xlsx-Gene_symbols-m24_b

Genes (51): TXNDC11, SRPRA, SLC7A5, DERL3, GLDC, HYOU1, PDIA4, NT5DC2, MZB1, SLC1A4, PDIA5, JCHAIN, MYO1D, BHLHA15, CLPTM1L, PARM1, SDC1, CAV1, GMPPB, GPT2, B4GALT2, SPATS2, WFS1, HMGB3, XBP1, SEL1L3, DDOST, CHPF, GANAB, TNFRSF17, STT3A, POU2AF1, CENPM, EAF2, SEC11C, TNFRSF13B, ITM2C, KCNN3, BIK, HSP90B1, IRF4, PTTG1, TXNDC5, GPRC5D, ABCB9, MIXL1, PYCR1, NOMO1, DNAJB11, PDIA6, TENT5C
Column: 41590_2019_347_MOESM3_ESM.xlsx-ENSG_IDs-m25_b; 41590_2019_347_MOESM3_ESM.xlsx-Gene_symbols-m25_b

Genes (48): ZC3H7B, DNMBP, FNBP1, USP22, ST3GAL1, ABCC1, HCFC1, NSD2, SEC16A, UBAP2L, SKI, ZNF142, DYNC1H1, ANKRD52, FAM193A, TMEM131L, HNRNPUL1, TBC1D9B, LARP1, RAI1, GTF3C2, FOXK1, BTBD9, CNNM3, SRCAP, BLTP2, BRD1, RGP1, RAPGEF1, BRPF1, HUWE1, TRRAP, KDM4A, BRD2, KLF13, TRAF3, PRR12, MECP2, SNRNP200, PRPF8, ZC3H4, ARHGAP35, SCAF4, HIC2, CHD8, POM121C, BRD3, YEATS2
Column: 41590_2019_347_MOESM3_ESM.xlsx-ENSG_IDs-m26_b; 41590_2019_347_MOESM3_ESM.xlsx-Gene_symbols-m26_b

Genes (489): FCGRT, USB1, SIRPB1, CDIPT, HSPA6, ACTN1, NCF2, CORIN, MSN, ABCA2, FOLR3, TSC22D3, TMEM234, MBOAT7, RTN2, GNAI2, CARS1, SLA, WLS, IP6K1, TRIM25, VNN2, NUP214, CDK11B, MICAL2, PDLIM7, EFCAB8, DYSF, MBD6, DHRS13, BTBD19, MPZ, NOTCH1, QTGAL, ARHGDIB, SHKBP1, CAMP, CERK, CD14, MMP25, SLC25A37, RGL2, TNFRSF10C, FCAR, ARHGAP27, ZNF839, GMPR2, CHIT1, NUP98, RASSF2, PLEKHM3, RNF167, MAN2A2, CHD4, TALDO1, RFX2, MEFV, STAT5B, DGLUCY, ERGIC1, AQP9, SH3KBP1, NDEL1, GATAD2B, FHIP1B, ZC3H11B, CCNJL, FAM53C, TOX4, C6orf89, MYBPC3, TMEM185B, CA4, REPS2, NLRP12, HPN, TKT, NT5DC4, CFAP92, ATG13, SUPT6H, SOCS3, C16orf54, COL18A1, CWC25, PTP4A3, ZDHHC18, SLC6A6, CXCL1, STK40, BAZ2A, STAT6, SULF2, SF1, ZFP36L1, TMEM71, JUNB, NCF4, GMIP, TSEN34, ZYX, PPP1R18, HCLS1, STK10, FGD3, CCDC71L, PECAM1, TBC1D14, SMARCD3, ABHD5, NQO2, CD177, SRF, RASSF5, PLIN5, TECPR2, CEACAM3, RERE, PFKFB3, LAMTOR1, AOC2, PRAM1, TREM1, ZFP36, CASC3, RARA, TCIRG1, NOL4L, HTRA2, MAEA, ZNF516, DHX34, YIPF3, PACSIN2, TNFAIP2, RUBCNL, PHF21A, IL1R2, TP53I11, IL17RA, TMCC3, CXCR1, LOC400499, ABTB1, PGAP2, CSNK1G2, REM2, ST3GAL2, NATD1, UNC119, PADI2, LRP10, MTX1, DUSP1, TBXAS1, MCEMP1, NR6A1, PTGS2, RNF10, ARF3, AKNA, RNF44, TTLL4, UBE2R2, PGGHG, MGRN1, GCM1, VAV1, ARHGAP30, ARHGAP26, ERN1, GCC1, FHDC1, RBP7, C3orf62, GHRL, PGAP6, RPS6KA1, PLCG2, SLC12A9, SIGLEC9, PGLYRP1, IL4R, OSM, INKA2, GLT1D1, NFYC, CYBC1, ARHGEF40, NFE2, CPNE1, LTB4R, C5AR1, TAGLN2, ADGRG3, NLRP1, SLC22A1, RFX1, CMTM2, GORASP1, UIMC1, SVIL, PIK3CD, MKNK2, ARF5, FCHO1, EPS15L1, CXorf65, MAP4K2, ATG2A, GAB2, CACNA1E, FMNL1, FLOT2, THBS3, TBC1D22A, ARHGAP9, DUSP22, GNB2, CHRNA10, FBRS, LRG1, DBNL, BCL6, OAZ2, ASPRV1, SLC16A5, AGAP2, PLPPR2, ITGAX, PISD, CYP4F3, IRF9, CFP, VSIR, SIPA1, RAF1, RBM23, LMTK1, SIPA1L1, ADM, RALGAPA2, KCNS1, CPPED1, PAQR6, XPO6, SLC44A2, TLE3, ARAP1, C1RL, INPP5K, ABHD4, NINJ2, MED16, TFEB, CNN2, LRFN1, KIF3C, CDA, SLC19A1, UBAP1, MOB3A, WWP2, CSAD, ADGRE3, CPQ, PRRC2A, KDM2A, NFAM1, PFKFB4, ALPL, ZFTRAF1, HRH2, SUSD6, ELAPOR1, ZNF467, THOC5, RBM5, ARL11, RXRA, ADIPOR1, JAK3, LTBR, PABPC1L, CHST11, GAS7, R3HDM2, BTNL8, GRK6, YPEL3, CDC42SE1, MGAM, PROK2, PLB1, GATAD2A, LASP1, CBFA2T3, CARS2, LPCAT3, RASGRP4, PTAFR, BTG2, ICAM3, ARHGAP25, ADAM8, SAMD4B, FAM209A, PILRA, KMT2B, IMPA2, IMPDH1, ST3GAL4, TNFRSF1A, TMEM91, SLC9A8, SMAP2, ZNF319, SCYL1, TMEM127, EGR3, ITGAD, SIGLEC5, SYTL3, ASTL, CANT1, DBN1, TG, SPATA2, WDR45, ANKHD1, MKNK1, PEX5, PSME3, ATG16L2, ALOX5, IRAG1, TREML2, RETREG2, EPHB4, CNPY3, UBL7, LILRB3, LILRA2, R3HDM4, NDE1, MID1IP1, PHC2, KIZ, MTMR3, BEST1, MPPE1, CRISPLD2, PYCARD, TBC1D1, EHBP1L1, MLLT1, CEACAM4, USP4, IL1B, PXN, MINDY1, APMAP, MAST3, PCYT1A, CYP27A1, LPAR2, TBL1X, TACC3, DENND4B, PLEKHM1, MED12, SIRT7, LOXHD1, MIDN, MYO1F, INPP5D, MAPK3, CHST15, ARRB2, NBEAL2, MXD3, STAT5A, DOCK2, SLC45A4, TPRG1L, BRD4, DGAT2, INSL3, ZNF276, DNAJB12, WAS, H2BC18, MED11, PPP1R10, JARID2, PLIN4, FUT7, ADGRE5, NLGN3, ZSWIM8, DHRS12, ERF, PNKP, TLN1, SEC14L1, CEBPD, KDM6B, TM9SF4, GRAMD1A, TMEM131L, PTPRE, CYTH4, ZNF274, SLC11A1, ACAA1, NCR1, DOK3, RAB1B, RTN3, BIN2, DNMT3A, MALSU1, SNN, THEMIS2, NECAB2, OSBPL2, CFLAR, TRIB1, S100A4, TMEM184B, PACS1, PATL2, KDM4B, RGS2, NARF, FKBP8, ERV3-1, IER2, MAP3K11, AMPD2, ELL, KLF2, KXD1, ECE1, PRDM8, CSNK1D, RAB5B, DNAAF11, SCN1B, ZC3H18, GNAT2, CCDC88B, SH2D3C, BATF, IKBKB, SF3A1, ARHGAP45, SLC25A44, EPB41, BCAS3, ARSG, TFE3, PREX1, GALNT14, BANP, HIP1, PGS1, SBNO2, CXCL8, DMRTC2, SEMA4B, CSF3R, DENND3, PBX2, CDKN2D, PEAK3, TNFRSF10B, IQSEC1, IQCE, WDTC1, MMP9, SUMO4, PPM1M, LIMK2, HDAC5, KCNJ15, PRMT2IP, SKIC2, NLRP6
Column: 41590_2019_347_MOESM3_ESM.xlsx-Gene_symbols-neut1_n

Genes (335): VNN1, ATP11A, ABCC2, HSD17B11, KIAA0319, KDM5A, DOCK5, GPR155, SMG1, IQGAP1, USP9X, CARD8, ARB2A, ZNF200, FAM8A1, RNF149, LYST, NIBAN1, CHMP3, FBXL5, KLHL2, SCLT1, RSF1, SRPK2, COQ7, SAMD8, WDFY3, YPEL5, PTPRC, BRCA1, HYCC2, TMEM154, CMTM6, KCTD20, TMEM252, RIPOR2, ATP6V1A, ANO10, HSDL2, SMCHD1, TMEM50A, SLF1, ELF2, ADGRE2, PTEN, ZCCHC7, BTN3A1, COQ10B, LRRK2, RCBTB2, LAMP2, DOCK8, TMCC1, KIF13A, VPS8, NRBF2, NCOA2, SLC26A8, IL1RAP, APBB1IP, HAL, METTL9, MAPK14, FCGR2A, MNDA, RALBP1, WDR26, PPP2R5C, RAP1A, PHF20, RAB33B, UBXN2B, TRIM9, AREL1, NPEPPS, SULT1B1, NBR1, PPP4R2, SUDS3, LGALSL, IRAK4, NUMB, TLR8, PAK2, WIPF1, MED31, MYNN, CSF2RB, TSPAN2, HECA, SMARCC1, IFNAR1, JAK1, SBNO1, PELI2, TCF7L2, TMEM167B, RBPJ, IDI1, MOSPD2, DIP2B, WWC3, ACAP2, CPEB4, CD55, PAIP2, CEP63, SNX27, RAB27A, RBM25, CRK, RHOT1, MAP3K2, SLC22A4, JMJD1C, RBM47, CAPZA1, IGF2R, SF3B1, PARP8, PIAS1, MANSC1, FBXO38, HAT1, F8, TLR4, KIAA0232, RICTOR, MME, PPP1R21, TLR6, EVI2A, PRKCB, SSH2, ITM2B, NCOA1, MAP3K5, MARF1, GLIPR1, PICALM, B3GNT5, SNX18, SERINC1, VMP1, KRT23, HNRNPA3, RNF141, HTATIP2, KIAA0040, OGA, KRAS, FBXW7, FYB1, ANTXR2, CDK19, PELI1, SLC24A4, SMNDC1, CCNY, NFXL1, USP3, RESF1, ASAP1, PPP3R1, EBLN2, STAG2, SAMTOR, TLR5, TMBIM6, TUT7, EIF4E3, PDK3, UVSSA, AKAP10, ZNF333, VAPA, MSL1, GZF1, USP15, SPOPL, HAUS4, MARK3, DPYD, RAD23B, STK4, BMX, DDX17, PPP4R1, GPR27, ZNF117, HERC3, CXCR2, RPGR, IL13RA1, USP10, TMEM43, MSL3, DDX21, TPR, ZNF586, KPNA1, HIPK3, LSMEM1, CEP19, ITSN2, WAPL, GSK3B, SORL1, RB1CC1, CHSY1, SHOC2, MMADHC, CCNDBP1, BRWD3, KIAA0825, IFRD1, NFIL3, AP1G1, PPP1R3B, PRCP, NRDC, KMT2C, STXBP3, ATXN7, CSGALNACT1, USP32, COP1, KAT6A, FLI1, NIPBL, SBF2, NFKBIZ, CHUK, EAPP, RMND5A, CTSS, UBE2D1, DYRK1A, QPCT, PPP6R3, YTHDF3, TNFRSF10D, SETX, CCNL1, LIN7A, PIP4P2, HAPSTR1, ABITRAM, TPK1, RNF24, GCA, BBIP1, RAB5A, ADAM10, AKIRIN1, UMAD1, EGLN1, DDX3X, TET2, ERGIC2, P2RY13, FAM120B, CREBBP, CYB5R4, EVI2B, PTPRJ, TSHZ3, OSBPL11, XRCC4, CR1, CLEC7A, RBMXL1, LTA4H, H3-3A, LPP, UBR2, MAK, STK38, BLTP3B, F5, MKLN1, UBE2D3, BECN1, ELOVL5, CREB5, CDK14, RLIM, C5orf47, PDE7A, CTBS, FPR2, ARG1, MCTP2, NFYA, CHURC1, AGTPBP1, XRCC5, TMEM260, H2AC6, SP1, NABP1, PTPN12, MAP2K4, SUPT20H, OSBPL8, HERC4, BOD1L1, IPMK, IFNGR1, MBOAT2, THAP5, GNAI3, CAPZA2, SLC12A6, NLRC4, PLXNC1, RAB31, MGAM2, FCGR3B, XRN2, DNAJC25, LRIF1, ATP2B4, PLBD1, SKAP2, STX16, ALPK1, CREB1, SMG7, STEAP4, RAB43, RAB39B, RASSF3, GOLM2, ZNF487
Column: 41590_2019_347_MOESM3_ESM.xlsx-Gene_symbols-neut2_n

Paper: PMC6472965 (part 7 of 12)
